Source: Rummagene, which extracts columns of genes from supplementary tables. Genes are given as human symbols even where the study used another organism, and not in the table's order.

Genes (30): AAMP, AK9, ALDH2, ARL6IP4, ATP5PF, CLEC12A, DENND4B, EFCAB12, GLIPR1, GLIPR1L2, HEBP1, IRF5, ITCH, JAML, LIMS1, LTAP1, MBTPS1, NDUFA3, PMPCA, PSMC2, RGS19, SHISA5, SLC39A1, SLCO2B1, SLX1B, SNX17, TAB2, TACC1, TNFRSF14, UNKL
Column: DataSheet4.csv--ABESS

Genes (53): AAMP, ALDH2, ARL6IP4, ARNT, ATP5PF, CALHM2, CARD6, CARS2, CHD8, CISD2, CLEC12A, CTSS, ENTR1, FLI1, GLIPR1, GOPC, HEBP1, HEBP2, IMPDH2, IP6K1, IRF5, ITCH, JAML, KIF22, KLHDC8B, LIMS1, LTAP1, MAF, MANBA, MAPK3, MBD4, MBTPS1, MLXIP, NDUFA3, NOD1, NUDT22, PMPCA, PSMC2, QRICH1, RFC1, RGS19, SHISA5, SLC39A1, SLCO2B1, SNX17, ST7L, TAB2, TACC1, TNFRSF14, TRIM38, ZBTB4, ZBTB44, ZFAND2B
Column: DataSheet4.csv--Boruta

Genes (10): ALDH2, ARL6IP4, ATP5PF, CTSS, GLIPR1, JAML, LIMS1, LTAP1, SLCO2B1, TACC1
Column: DataSheet4.csv--DT

Genes (10): ALDH2, ARL6IP4, FLI1, GLIPR1, JAML, LTAP1, MANBA, NDUFA3, SLCO2B1, TACC1
Column: DataSheet4.csv--GBM

Genes (96): AAMP, ACP1, ADAT2, AK9, ALDH2, ANKRD13C, ARL6IP4, ARNT, ASB13, ATE1, ATP5PF, BCL6B, CALHM2, CARD6, CARS2, CCDC71, CHD8, CISD2, CLEC12A, CLEC16A, CMC2, CTSS, DCTN5, DENND4B, DHX15, EFCAB12, ENTR1, FAHD2B, FDXACB1, FKRP, FLI1, GLIPR1, GLIPR1L2, GMPPB, GOPC, HAUS8, HBS1L, HEBP1, HEBP2, HIRIP3, HS3ST1, IL27, IMPDH2, IP6K1, IRF5, ITCH, JAML, KIF22, LIMS1, LMAN2L, LTAP1, MAF, MANBA, MAPK3, MBD4, MBTPS1, MLXIP, MMEL1, MTMR6, NADK2, NAXD, NDUFA3, NFRKB, NOD1, NUDT22, PAMR1, PAQR6, PMPCA, PSMC2, QRICH1, RFC1, RGS19, SHISA5, SLC26A6, SLC39A1, SLCO2B1, SLX1B, SNX17, SOCS1, ST7L, STARD10, TAB2, TACC1, TATDN1, TMEM236, TNFRSF14, TRIM38, TUSC2, WDR59, WHRN, XPC, ZBTB4, ZBTB44, ZFAND2B, ZNF76, ZRANB3
Column: DataSheet4.csv--LASSO

Genes (30): AAMP, ALDH2, ARL6IP4, ATP5PF, CLEC12A, CTSS, FLI1, GLIPR1, HEBP1, HEBP2, IMPDH2, IRF5, ITCH, JAML, LIMS1, LTAP1, MAF, MANBA, MBD4, NDUFA3, NUDT22, PSMC2, RGS19, SHISA5, SLC39A1, SLCO2B1, SNX17, TACC1, TNFRSF14, TRIM38
Column: DataSheet4.csv--RF

Genes (10): ALDH2, ARL6IP4, GLIPR1, JAML, LTAP1, MANBA, NDUFA3, RGS19, SLCO2B1, TACC1
Column: DataSheet4.csv--XGBoost

Paper: PMC13548120
